Paper: PMC11983800
Gene lists read by software from the paper's tables and supplementary files (Rummagene). Names were converted to human gene symbols, whatever the organism studied; row order is not kept.

Column: 12885_2025_Article_13979.nxml-Table_1-Outcome; 12885_2025_13979_MOESM1_ESM.csv--ensem; 12885_2025_13979_MOESM1_ESM.csv--gene
Genes (17): CABP1, CDC45, CLEC4E, CREB3L3, CXCL10, DDIAS, GPX7, HLF, HOXB2, PHF24, PITPNM3, RAPGEFL1, SLC16A4, SLC7A4, STX1A, SYT1, TRIM17
